Paper: PMC6017665
Gene lists read by software from the paper's tables and supplementary files (Rummagene). Names were converted to human gene symbols, whatever the organism studied; row order is not kept.

Column: molecules-23-00854.nxml--Com; molecules-23-00854.nxml--Component; molecules-23-00854.nxml--Comp
Caption: by the ES method and QAMS method, respectively. As shown in Figure 3 and **Table 6**  The content of the marker components detected at 326 nm using both LRG-QAMS and AVG-QAMS method for data processing (mg/g)LRG-QAMSSMDC2C3C4C5C7AVG-QAMS
Genes (12): C2 C3 C4A C5 C6 C7 CD1A CD1D KRT1 KRT3 KRT4 KRT5

Column: molecules-23-00854.nxml--Location
Genes (5): C2 C3 C4A C5 C7
